Source: Rummagene, which extracts columns of genes from supplementary tables. Genes are given as human symbols even where the study used another organism, and not in the table's order.

Genes (12): ATG12 ATG14 ATG5 ATG7 BNIP3 GAPDH HAVCR1 LCN2 MAP1LC3B NPHS1 NPHS2 P2RY2
Column: main.nxml--Gene
Caption: normalised to those of glyceraldehyde 3-phosphate dehydrogenase (GAPDH). The primer sequences are listed in **Table 1**  Primer sequences used for real-time PCR analysis in this studyATG5ATG7ATG12ATG14Beclin-1BNIP3FOXO3aGAPDHKIM-1LC3BNGALNPHS1NPHS2P2Y1RP2Y2RP2Y6RSIRT-1ULK-1

Paper: PMC7568185
